Paper: PMC4598758
Source: Rummagene, which extracts columns of genes from supplementary tables. Genes are given as human symbols even where the study used another organism, and not in the table's order.

Column: biomolecules-05-01441.nxml--Gene_Name
Caption: RNA presence, and these proteins represent a core which we examined in more detail (**Table 1**)  Interaction partners, independent of binding to RNAATXN2ATXN2LC1QBPDCP1BDDX1DDX17EDC3EDC4EIF4ENIF1ERHFMR1FXR2G3BP2GRAN1/ FAM195AGRAN2/ FAM195BHNRNPCHNRNPMLARP4LSM12LSM14ALSM14BNUFIP2PABPC1PABPC3PABPC4PATL1RTCBTHRAP3TIF1B
Genes (27): PATL1, PABPC4, ATXN2, EIF4ENIF1, EDC3, FMR1, G3BP2, DDX1, NUFIP2, PABPC1, HNRNPC, LSM14B, EDC4, DDX17, C1QBP, HNRNPM, LSM14A, RTCB, DCP1B, FXR2, TRIM28, ERH, THRAP3, LARP4, ATXN2L, LSM12, PABPC3
